Paper: PMC8828947
Source: Rummagene, which extracts columns of genes from supplementary tables. Genes are given as human symbols even where the study used another organism, and not in the table's order.

Column: fphar-12-799448.nxml--Gene
Caption: only nine target proteins had binding energy less than - 5 kcal/mol with SAC (**Table 3**)  The docking information of nine targets with SACPPARGPLGACEMMP1—
Genes (5): IGF1 REN MMP7 F2 KDR
